Source: Rummagene, which extracts columns of genes from supplementary tables. Genes are given as human symbols even where the study used another organism, and not in the table's order.

Genes (7): STAT6, STAT1, ARG1, TGM2, GAPDH, MT-CO2, IL10
Column: IID3-12-e70044.nxml-Table_1-Gene

Paper: PMC11494820
